Paper: PMC13549908
Gene lists read by software from the paper's tables and supplementary files (Rummagene). Names were converted to human gene symbols, whatever the organism studied; row order is not kept.

Column: DataSheet1.docx-1-Gene_Symbol
Genes (22): GPER1, CCL18, KCNN1, TGFB1, POU5F1, KCNN3, ESR1, SNAI1, SPP1, CDYL, PLAU, MAPK3, SGPP1, CTNNB1, TLN1, CDK6, MAPK1, PAEP, PTEN, TWIST1, KCNN2, HOXA11

Column: DataSheet1.docx-2-Gene
Genes (5): RPS18, FN1, KRT7, VIM, SYNE2
